Paper: PMC5957269
Source: Rummagene, which extracts columns of genes from supplementary tables. Genes are given as human symbols even where the study used another organism, and not in the table's order.

Column: NIHMS69691-supplement-Supplementary_Figures__Tables_and_Note.docx-1-Genes
Caption: from exome sequencing. The clinical characteristics of the cohort are typical for the disease (**Supplementary Table 1**)
Genes (18): HLA-DRB1, GATA6, GATA4, EGFR, HLA-B, POU5F1B, KRAS, ABCA2, CEP72, PRSS2, SUMO1, POLR3C, CCNE1, MDM2, VEGFA, DEFB103B, DAD1, HLA-DQB1

Column: NIHMS69691-supplement-Supplementary_Figures__Tables_and_Note.docx-2-Gene
Caption: from exome sequencing. The clinical characteristics of the cohort are typical for the disease (**Supplementary Table 1**)
Genes (7): SMAD4, CDKN2A, KCNQ3, CYP7B1, CCDC102B, TP53, ARID1A

Column: NIHMS69691-supplement-Supplementary_Figures__Tables_and_Note.docx-9-Gene
Caption: from exome sequencing. The clinical characteristics of the cohort are typical for the disease (**Supplementary Table 1**)
Genes (20): DMD, PARD3B, RBFOX1, PRKN, CCSER1, NAALADL2, SMYD3, PRKG1, RUNX1, AGBL4, WWOX, FHIT, CTNNA3, LSAMP, MACROD2, IMMP2L, PDE4D, LRP1B, GMDS, PTPRD

Column: NIHMS69691-supplement-Supplementary_Table_3.xlsx-Sheet1-Unnamed_4
Caption: Significantly amplified loci according to GISTIC2.0 [22] (7q22, 1**3**)
Genes (28): ANKRD30BL, MMEL1, DGCR6, IMMP2L, WWOX, RPIA, GOLGA6L1, ZNF595, KMT2C, NXPE1, PTPRD, SPATA31A7, FANK1, BAGE, ZNF717, ANGPT2, FHIT, PDE4D, CWH43, TP53TG3, POTEM, CCSER1, MAP2K3, SMYD3, OR11H12, POTEH, ANKRD20A1, KCNJ12
